Gene lists read by software from the paper's tables and supplementary files (Rummagene). Names were converted to human gene symbols, whatever the organism studied; row order is not kept.

Genes (8): CD34 CD7 KIT FUT4 CD33 PTPRC ANPEP CD14
Column: JHA2-5-84-s001.docx-0-CD

Paper: PMC10887270
